Paper: PMC6927114
Source: Rummagene, which extracts columns of genes from supplementary tables. Genes are given as human symbols even where the study used another organism, and not in the table's order.

Column: 12911_2019_Article_980.nxml--Model; 12911_2019_Article_980.nxml--Unnamed_0
Caption: used for exploring the affect of phono-semantic proportion. The result is shown in Table **5**  F-measure of different sections using model R+PBODSYMDISEXPTREALL
Genes (5): TREH, MBNL1, SYMPK, BCR, BCL2L11
